Paper: PMC3304457
Source: Rummagene, which extracts columns of genes from supplementary tables. Genes are given as human symbols even where the study used another organism, and not in the table's order.

Column: v1.xml-Table_3-Fractions_or_CV
Genes (10): F10, F11, F2, F9, F8, ATP5PF, F7, F5, F3, F12
